Gene lists read by software from the paper's tables and supplementary files (Rummagene). Names were converted to human gene symbols, whatever the organism studied; row order is not kept.

Genes (7): CAT GPX1 HMOX1 MYF5 NQO1 SOD1 SOD2
Column: fnut-12-1610660.nxml-Table_8-Item

Paper: PMC12221941
